Gene lists read by software from the paper's tables and supplementary files (Rummagene). Names were converted to human gene symbols, whatever the organism studied; row order is not kept.

Genes (12): ACTA1, ATAD3A, FLII, GAA, MYH6, MYO6, MYPN, NEXN, NRAP, RHBDF1, RPL3L, TPM1
Column: v1.xml-Table_2-Gene

Paper: PMC13585580
